Paper: PMC4587360
Source: Rummagene, which extracts columns of genes from supplementary tables. Genes are given as human symbols even where the study used another organism, and not in the table's order.

Column: v1.xml-Table_1-Cell_Line
Genes (25): AKT1, APC, ARID1A, ARID1B, ATM, BRCA2, ERBB4, FGFR2, FLT3, GNAS, HNF1A, IGF1R, MLH1, NF1, NOTCH2, PAX5, PIK3CA, PMS2, RB1, ROS1, SMAD4, SMARCB1, STAG2, TET2, TP53
